Paper: PMC13593628
Source: Rummagene, which extracts columns of genes from supplementary tables. Genes are given as human symbols even where the study used another organism, and not in the table's order.

Column: v1.xml-Table_1-Target
Genes (11): ACTA2, AIFM1, COL1A1, COL5A1, GAPDH, ITGAV, ITGB3, ITGB5, KLF5, LOX, POSTN

Column: 395_2026_1199_MOESM8_ESM.xlsx-Collagens-ensembl_gene_id; 395_2026_1199_MOESM8_ESM.xlsx-Collagens-external_gene_name
Genes (44): COL10A1, COL11A1, COL11A2, COL12A1, COL13A1, COL14A1, COL15A1, COL16A1, COL17A1, COL18A1, COL19A1, COL1A1, COL1A2, COL20A1, COL21A1, COL22A1, COL23A1, COL24A1, COL25A1, COL26A1, COL27A1, COL28A1, COL2A1, COL3A1, COL4A1, COL4A2, COL4A3, COL4A4, COL4A5, COL4A6, COL5A1, COL5A2, COL5A3, COL6A1, COL6A2, COL6A3, COL6A5, COL6A6, COL7A1, COL8A1, COL8A2, COL9A1, COL9A2, COL9A3
